Paper: PMC12008088
Source: Rummagene, which extracts columns of genes from supplementary tables. Genes are given as human symbols even where the study used another organism, and not in the table's order.

Column: 12672_2025_2354_MOESM4_ESM.xlsx-table_S3_Immune_Genes-Supplementary_Table_3_Immune_genes_from_the_ImmPort_database
Genes (1375): A2M ABCC4 ACKR1 ACKR2 ACKR3 ACKR4 ACO1 ACTA1 ACTG1 ACVR1B ACVR1C ACVR2A ACVR2B ACVRL1 ADA2 ADAR ADCYAP1R1 ADIPOQ ADIPOR1 ADIPOR2 ADM ADM2 ADRB1 ADRB2 ADRM1 AEN AGER AGRP AGT AGTR1 AGTR2 AHNAK AIMP1 AKT1 AKT2 AKT3 ALB AMBN AMELX AMH AMHR2 ANGPT1 ANGPT4 ANGPTL1 ANGPTL2 ANGPTL3 ANGPTL4 ANGPTL5 ANGPTL6 ANGPTL7 ANOS1 ANXA6 AP3B1 APLN APLNR APOBEC3A APOBEC3C APOBEC3F APOBEC3G APOBEC3H APOD APOH APOM AQP9 AR ARAF AREG ARG2 ARRB1 ARTN AVP AVPR1A AVPR1B AVPR2 AZGP1 AZU1 B2M BACH2 BCL10 BCL3 BDNF BECN1 BID BIRC5 BLNK BMP1 BMP10 BMP15 BMP2 BMP3 BMP4 BMP5 BMP6 BMP7 BMP8A BMP8B BMPR1A BMPR1B BMPR2 BPHL BPI BPIFA1 BPIFA2 BPIFA3 BPIFB1 BPIFB2 BPIFB3 BPIFB4 BPIFB6 BPIFC BRAF BRD8 BST2 BTC BTK C3 C3AR1 C5 C5AR1 C5AR2 C8G CACYBP CALCA CALCB CALCR CALCRL CALR CAMP CANX CARD11 CASP3 CAT CBL CBLB CBLC CCK CCL1 CCL11 CCL13 CCL14 CCL15 CCL16 CCL17 CCL18 CCL19 CCL2 CCL20 CCL21 CCL22 CCL23 CCL24 CCL25 CCL26 CCL27 CCL28 CCL3 CCL3L1 CCL3L3 CCL4 CCL4L1 CCL4L2 CCL5 CCL7 CCL8 CCN1 CCN2 CCN3 CCR1 CCR10 CCR3 CCR4 CCR5 CCR6 CCR7 CCR8 CCR9 CCRL2 CD14 CD19 CD1A CD1B CD1C CD1D CD1E CD209 CD22 CD244 CD247 CD28 CD320 CD3D CD3E CD3G CD4 CD40 CD40LG CD48 CD70 CD72 CD74 CD79A CD79B CD81 CD86 CD8A CD8B CDC42 CDH1 CDK4 CDNF CELA1 CER1 CETP CGA CGB1 CGB2 CGB3 CGB5 CGB7 CGB8 CHGA CHGB CHIT1 CHP1 CHP2 CHUK CIITA CKLF CLCF1 CLDN4 CLEC11A CLEC4M CMA1 CMKLR1 CMTM1 CMTM2 CMTM3 CMTM4 CMTM5 CMTM6 CMTM7 CMTM8 CNTF CNTFR COLEC10 COLEC12 CORT CR2 CRABP1 CRABP2 CREB1 CRH CRHR1 CRHR2 CRIM1 CRIPTO CRIPTO3 CRLF1 CRLF2 CRLF3 CRP CSF1 CSF1R CSF2 CSF2RA CSF2RB CSF3 CSF3R CSH1 CSH2 CSHL1 CSK CSPG5 CSRP1 CST4 CTF1 CTLA4 CTSB CTSE CTSG CTSL CTSS CX3CL1 CX3CR1 CXCL1 CXCL10 CXCL11 CXCL12 CXCL13 CXCL14 CXCL16 CXCL17 CXCL2 CXCL3 CXCL5 CXCL6 CXCL8 CXCL9 CXCR1 CXCR2 CXCR3 CXCR4 CXCR5 CXCR6 CYBB CYLD CYSLTR1 CYSLTR2 DAXX DCD DCK DDX17 DEFA1 DEFA1B DEFA3 DEFA4 DEFA5 DEFA6 DEFB1 DEFB103A DEFB103B DEFB104A DEFB104B DEFB105A DEFB105B DEFB106A DEFB106B DEFB107A DEFB107B DEFB108B DEFB110 DEFB112 DEFB113 DEFB114 DEFB115 DEFB116 DEFB118 DEFB119 DEFB121 DEFB123 DEFB124 DEFB125 DEFB126 DEFB127 DEFB128 DEFB129 DEFB130A DEFB130B DEFB131A DEFB131B DEFB132 DEFB134 DEFB135 DEFB136 DEFB4A DEFB4B DES DHX58 DKK1 DLL4 DMBT1 DUOX1 DUOX2 EBI3 ECD ECPAS EDN1 EDN2 EDN3 EDNRA EDNRB EED EGF EGFR EIF2AK2 ELANE ELAVL1 ELN ENDOU ENG EPGN EPO EPOR EPPIN ERAP1 ERAP2 EREG ESM1 ESR1 ESR2 ESRRA ESRRB ESRRG F2R F2RL1 FABP12 FABP2 FABP3 FABP4 FABP5 FABP6 FABP7 FABP9 FAM3B FAM3C FAM3D FAS FASLG FCER1G FCGR2B FCGR3A FCGR3B FCGRT FCN2 FGA FGF1 FGF10 FGF11 FGF12 FGF13 FGF14 FGF16 FGF17 FGF18 FGF19 FGF2 FGF20 FGF21 FGF22 FGF23 FGF3 FGF4 FGF5 FGF6 FGF7 FGF8 FGF9 FGFR1 FGFR2 FGFR3 FGFR4 FGFRL1 FGR FIGNL2 FLT1 FLT3 FLT3LG FLT4 FOS FPR1 FPR2 FSHB FSHR FURIN FYN GAL GALP GALR2 GALR3 GAST GBP2 GCG GCGR GDF1 GDF10 GDF11 GDF15 GDF2 GDF3 GDF5 GDF6 GDF7 GDF9 GDNF GFAP GH1 GH2 GHR GHRH GHRHR GHRL GHSR GIP GIPR GKN1 GLP1R GLP2R GMFB GMFG GNAI1 GNLY GNRH1 GNRH2 GNRHR GPER1 GPHA2 GPHB5 GPI GPR17 GPR32 GPR33 GRAP2 GRB2 GREM1 GREM2 GRK2 GRN GRP GSK3B GUCA2A GZMB HAMP HBEGF HCK HCST HDAC1 HDGF HDGFL3 HFE HGF HJV HLA-A HLA-B HLA-C HLA-DMA HLA-DMB HLA-DOA HLA-DOB HLA-DPA1 HLA-DPB1 HLA-DQA1 HLA-DQA2 HLA-DQB1 HLA-DRA HLA-DRB1 HLA-DRB3 HLA-DRB4 HLA-DRB5 HLA-E HLA-F HLA-G HMGB1 HMOX1 HNF4A HNF4G HRAS HRG HSP90AA1 HSP90AB1 HSPA1A HSPA1B HSPA1L HSPA2 HSPA4 HSPA5 HSPA6 HSPA8 HTN1 HTN3 HTR1A HTR3A HTR3B HTR3C HTR3D HTR3E IAPP ICAM1 ICAM2 ICOS IDO1 IFI30 IFIH1 IFITM1 IFNA1 IFNA10 IFNA13 IFNA14 IFNA16 IFNA17 IFNA2 IFNA21 IFNA4 IFNA5 IFNA6 IFNA7 IFNA8 IFNAR1 IFNAR2 IFNB1 IFNE IFNG IFNGR1 IFNGR2 IFNK IFNL1 IFNL2 IFNL3 IFNLR1 IFNW1 IGF1 IGF1R IGF2 IGF2R IGH IGK IGL IKBKB IKBKE IKBKG IL10 IL10RA IL10RB IL11 IL11RA IL12A IL12B IL12RB1 IL12RB2 IL13 IL13RA1 IL13RA2 IL15 IL15RA IL16 IL17A IL17B IL17C IL17D IL17F IL17RA IL17RB IL17RC IL17RD IL17RE IL18 IL18R1 IL18RAP IL19 IL1A IL1B IL1R1 IL1R2 IL1RAP IL1RN IL2 IL20 IL20RA IL20RB IL21 IL21R IL22 IL22RA1 IL22RA2 IL23A IL23R IL24 IL25 IL26 IL27 IL27RA IL2RA IL2RB IL2RG IL3 IL31 IL31RA IL32 IL33 IL33R IL34 IL36A IL36B IL36G IL36R IL36RN IL37 IL38 IL3RA IL4 IL4R IL5 IL5RA IL6 IL6R IL6ST IL7 IL7R IL9 IL9R ILK INHA INHBA INHBB INHBC INHBE INPP5D INS INS-IGF2 INSL3 INSL4 INSL5 INSL6 INSR IREB2 IRF1 IRF3 IRF5 IRF7 IRF9 ISG15 ISG20 ISG20L2 ITGAL ITGAV ITGB2 ITK JAG1 JAG2 JAK1 JAK2 JUN JUND KCNH2 KDR KIR2DL1 KIR2DL2 KIR2DL3 KIR2DL4 KIR2DL5A KIR2DS1 KIR2DS3 KIR2DS4 KIR2DS5 KIR3DL1 KIR3DL2 KIR3DL3 KITLG KL KLKB1 KLRC1 KLRC2 KLRC3 KLRC4 KLRD1 KLRK1 KNG1 KRAS LACRT LALBA LANCL1 LAT LBP LCK LCN1 LCN10 LCN12 LCN15 LCN2 LCN6 LCN8 LCN9 LCNL1 LCP2 LEAP2 LECT2 LEFTY1 LEFTY2 LEP LEPR LGMN LGR4 LGR5 LGR6 LHB LHCGR LIF LIFR LILRB3 LIMS1 LMBR1 LMBR1L LOC102723407 LOC102724971 LPA LRP1 LRSAM1 LTA LTB LTB4R LTB4R2 LTBP1 LTBP2 LTBP3 LTBP4 LTBR LTF LYN LYZ MALT1 MANF MAP2K1 MAP2K2 MAP3K14 MAP3K8 MAPK1 MAPK14 MAPK3 MAPK8 MAPT MARCO MASP1 MASP2 MAVS MBL2 MC1R MC2R MC3R MC4R MCHR1 MCHR2 MDK MET MIA MICA MICB MIF MLN MLNR MMP12 MMP9 MPL MPO MR1 MSR1 MSTN MTNR1A MTNR1B MUC4 MUC5AC MX1 MX2 MYDGF NAMPT NCK1 NCK2 NCOR2 NCR1 NCR2 NCR3 NDP NDRG1 NEDD4 NENF NEO1 NFAT5 NFATC1 NFATC2 NFATC3 NFATC4 NFKB1 NFKBIA NFKBIB NFKBIE NFKBIZ NFYA NFYB NFYC NGF NGFR NLRX1 NMB NMBR NOD1 NOD2 NODAL NOS1 NOS2 NOX1 NOX3 NOX4 NOX5 NPFF NPPA NPPB NPPC NPR1 NPR3 NPY NR0B1 NR0B2 NR1D1 NR1D2 NR1H2 NR1H3 NR1H4 NR1I2 NR1I3 NR2C1 NR2C2 NR2E1 NR2E3 NR2F1 NR2F2 NR2F6 NR3C1 NR3C2 NR4A1 NR4A2 NR4A3 NR5A1 NR5A2 NR6A1 NRAS NRG1 NRG2 NRG3 NRG4 NRP1 NRP2 NRTN NTF3 NTF4 NTS NUDT6 OAS1 OASL OBP2A OBP2B OGFR OGN OLR1 OPRD1 OPRK1 OPRL1 OPRM1 ORM1 ORM2 OSGIN1 OSM OSMR OSTN OXT OXTR PAEP PAK1 PAK2 PAK3 PAK4 PAK5 PAK6 PCSK1 PCSK2 PDCD1 PDF PDGFA PDGFB PDGFC PDGFD PDGFRA PDGFRB PDGFRL PDIA2 PDIA3 PDK1 PDYN PENK PF4 PF4V1 PGC PGF PGLYRP1 PGLYRP2 PGLYRP3 PGLYRP4 PGR PGRMC2 PI15 PI3 PIK3CA PIK3CB PIK3CD PIK3CG PIK3R1 PIK3R2 PIK3R3 PIK3R5 PLA2G2A PLAAT4 PLAU PLAUR PLCG1 PLCG2 PLSCR1 PLTP PLXNA1 PLXNA2 PLXNA3 PLXNA4 PLXNB1 PLXNB2 PLXNB3 PLXNC1 PLXND1 PMCH PML PMP2 PNOC POMC PPARA PPARD PPARG PPBP PPIA PPP3CA PPP3CB PPP3CC PPP3R1 PPP3R2 PPP4C PPY PRDX1 PRDX2 PRF1 PRKCA PRKCB PRKCG PRKCQ PRL PRLH PRLHR PRLR PROC PROCR PROK1 PROK2 PRTN3 PSMB8 PSMC1 PSMC2 PSMC3 PSMC4 PSMC5 PSMC6 PSMD1 PSMD10 PSMD11 PSMD13 PSMD14 PSMD2 PSMD3 PSMD4 PSMD5 PSMD6 PSMD7 PSMD8 PSME1 PSME2 PSME3 PSPN PTAFR PTGDR PTGDR2 PTGDS PTGER1 PTGER2 PTGER3 PTGER4 PTGFR PTGS2 PTH PTH1R PTH2 PTH2R PTHLH PTK2 PTK2B PTN PTPN11 PTPN6 PTPRC PTX3 PYY QRFP R3HDML RABEP1 RABEP2 RAC1 RAC2 RAC3 RAET1E RAET1G RAET1L RAF1 RARA RARB RARG RASGRP1 RASGRP3 RBP1 RBP2 RBP4 RBP5 RBP7 REG1A REG3G RELA RELB RETN RETNLB RFX5 RFXANK RFXAP RHOA RIGI RLN1 RLN2 RLN3 RNASE2 RNASE3 RNASE7 RNASEL ROBO1 ROBO2 ROBO3 RORA RORB RORC RSAD2 RXFP1 RXFP2 RXFP3 RXRA RXRB RXRG S100A1 S100A10 S100A11 S100A12 S100A13 S100A14 S100A16 S100A2 S100A3 S100A5 S100A6 S100A7 S100A7A S100A8 S100A9 S100B S100G S100P S100Z S1PR1 S1PR2 SAA1 SAA2 SBDS SCG2 SCGB3A1 SCT SCTR SDC1 SDC2 SDC3 SDC4 SECTM1 SEM1 SEMA3A SEMA3B SEMA3C SEMA3D SEMA3E SEMA3F SEMA3G SEMA4A SEMA4B SEMA4C SEMA4D SEMA4F SEMA4G SEMA5A SEMA5B SEMA6A SEMA6B SEMA6C SEMA6D SEMA7A SEMG1 SEMG2 SEPTIN7 SERPINA3 SERPIND1 SFTPA1 SFTPA2 SFTPD SH2D1A SH2D1B SH3BP2 SHC1 SHC2 SHC3 SHC4 SKIC2 SLC10A2 SLC11A1 SLC22A17 SLC29A3 SLC40A1 SLIT1 SLIT2 SLPI SLURP1 SOCS1 SOCS3 SOD1 SORT1 SOS1 SOS2 SP1 SPAG11A SPAG11B SPINK5 SPP1 SRC SST SSTR1 SSTR2 SSTR5 STAB2 STAT1 STAT3 STC1 STC2 STING1 SYK SYTL1 TAC1 TACR1 TAFA1 TAFA2 TAFA3 TAFA4 TAFA5 TANK TAP1 TAP2 TAPBP TAPBPL TBK1 TCF7L2 TCHHL1 TEC TEK TFR2 TFRC TG TGFA TGFB1 TGFB2 TGFB3 TGFBR1 TGFBR2 TGFBR3 THBS1 THPO THRA THRB TIE1 TINAGL1 TK2 TKFC TLR1 TLR2 TLR3 TLR4 TLR7 TLR8 TMPRSS6 TMSB10 TMSB15A TMSB15B TMSB4X TMSB4Y TNC TNF TNFAIP3 TNFRSF10A TNFRSF10B TNFRSF10C TNFRSF10D TNFRSF11A TNFRSF11B TNFRSF12A TNFRSF13B TNFRSF13C TNFRSF14 TNFRSF17 TNFRSF18 TNFRSF19 TNFRSF1A TNFRSF1B TNFRSF21 TNFRSF25 TNFRSF4 TNFRSF6B TNFRSF8 TNFRSF9 TNFSF10 TNFSF11 TNFSF12 TNFSF13 TNFSF13B TNFSF14 TNFSF15 TNFSF18 TNFSF4 TNFSF8 TNFSF9 TOR2A TPM2 TPT1 TRAF3 TRH TRHR TRIM22 TRIM27 TRIM5 TRPC4AP TSHB TSHR TSLP TUBB3 TXK TXLNA TYK2 TYMP TYROBP UBR1 UBXN1 UCN UCN2 UCN3 ULBP1 ULBP2 ULBP3 UMODL1 UNC93B1 UTS2 UTS2B VAV1 VAV2 VAV3 VCAM1 VDR VEGFA VEGFB VEGFC VEGFD VGF VIM VIP VIPR1 VIPR2 VTN WFDC2 WFIKKN1 WNT5A XCL1 XCL2 XCR1 ZAP70 ZC3HAV1 ZC3HAV1L ZYX
